Paper: PMC13762454
Gene lists read by software from the paper's tables and supplementary files (Rummagene). Names were converted to human gene symbols, whatever the organism studied; row order is not kept.

Column: v1.xml-Table_1-FA_metabolic_enzyme
Genes (13): LPL, FADS1, ELOVL1, ACSL5, SCD, FABP5, ELOVL6, ACLY, FASN, FABP4, CPT1A, CD36, ACSL1
